Gene lists read by software from the paper's tables and supplementary files (Rummagene). Names were converted to human gene symbols, whatever the organism studied; row order is not kept.

Genes (11): COBL, COL27A1, GC, GNAQ, HAND2, KCNAB1, KCNN2, RHAG, TET3, WNT3A, ZBTB38
Column: pgen.1010982.s012.xlsx-S3-Unnamed_2
Caption: a ±1 Mb range around the meta-analysis lead variant in the GWAS Catalog [11] (**S3 Table**)  Gestational duration- and SPTB-associated loci without previous associations (± 1Mb around the meta-analysis lead variant) with preterm birth in the GWAS Catalog.(XLSX)  Click here for additional data file

Genes (11): ADCY5, COL27A1, EBF1, EEFSEC, GC, GNAQ, HAND2, KCNAB1, TET3, WNT3A, ZBTB38
Column: pgen.1010982.s019.xlsx-S10-Unnamed_8
Caption: COL27A1, HAND2, TET3 or novel (GNAQ) loci have regulatory roles in immune cell types (**S10 Table**)  Colocalization analysis of the associated meta-analysis loci with 1Mb window around the lead variant.Results with PP>0.6 and meta-analysis p<1e-6 shown.(XLSX)  Click here for additional data file

Genes (19): ADAM19, ADCY5, COL27A1, EBF1, EEFSEC, GC, GNAQ, HMGB2, IBA57, KCNAB1, LSM11, RAB7A, RGS3, SEC61A1, SLC49A4, SOX30, WBP1, WNT3A, ZBTB38
Column: pgen.1010982.s019.xlsx-S10-Unnamed_9

Genes (16): ADAM19, ADCY5, COL27A1, EBF1, EEFSEC, HMGB2, IBA57, KCNAB1, MRPL55, RAB7A, RGS3, SEC61A1, SLC49A4, WBP1, WNT3A, ZBTB38
Column: pgen.1010982.s019.xlsx-S10-Unnamed_10

Genes (19): CCL4, COBL, COL27A1, DNAH2, GC, GNAQ, HAND2, HGSNAT, KCNAB1, KCNN2, RAP2C, RHAG, SFTA2, TCEA2, TEKT3, TET3, TGFBR3, WNT3A, ZBTB38
Column: pgen.1010982.s016.xlsx-S7-Unnamed_2
Caption: sets to test for replication of the associated loci and to perform joint analysis (**S7 Table**)  Replication and joint analysis of associated lead variants with p<5e-8 and p<1e-6.Loci near WNT4, EEFSEC, ADCY5, EBF1, and AGTR2, originally discovered in NEJM 21;377:1156–1167 were not included, since the same replication data set was used in that study.(XLSX)  Click here for additional data file

Genes (11): ADCY5, AGTR2, EBF1, EEFSEC, GC, GNAQ, KCNAB1, TET3, WNT3A, WNT4, ZBTB38
Column: pgen.1010982.s018.xlsx-S9-Unnamed_11
Caption: was queried in a PheWAS for all associated variants within the associated meta-analysis loci (**S9 Table**)  PheWAS of the genome-wide significant variants in the meta-analysis loci ±1Mb around the index variant.(XLSX)  Click here for additional data file

Paper: PMC10621942
